Paper: PMC5597744
Source: Rummagene, which extracts columns of genes from supplementary tables. Genes are given as human symbols even where the study used another organism, and not in the table's order.

Column: rstb20160277.nxml--cellular_gene
Caption: There are several other examples where neighbouring LTRs alter cellular gene expression (**table 1**)  LTR-driven expression or misexpressionCSF1RALKERBB4CD5GSDMLDNAJC15NAIPFABP7IRF5CADM2SEMA3ATNFRSF10BTP63AIM2
Genes (14): SEMA3A, TP63, ALK, AIM2, DNAJC15, CADM2, NAIP, TNFRSF10B, GSDMB, CSF1R, ERBB4, CD5, IRF5, FABP7
